Paper: PMC11837350
Source: Rummagene, which extracts columns of genes from supplementary tables. Genes are given as human symbols even where the study used another organism, and not in the table's order.

Column: 13046_2025_3315_MOESM2_ESM.docx-0-Gene
Genes (26): ABAT, CASP1, CREB1, FOXA2, GAD1, GAD2, GATA2, GLS, IL18, IL1A, IL1B, IL1R2, IL6, MYC, NFIC, NFKBIA, NLRP3, P2RX7, SLC12A5, SLC32A1, SLC6A1, SLC6A11, SLC6A12, SLC6A13, TFAP2C, TP63
